Paper: PMC10134602 (part 1 of 2)
Gene lists read by software from the paper's tables and supplementary files (Rummagene). Names were converted to human gene symbols, whatever the organism studied; row order is not kept.

Column: 12974_2023_2781_MOESM7_ESM.xlsx-Table_S6-Unnamed_1
Caption: cell type and omic, ranging from 259 to 590 genes per module (Additional file **7**)  Additional file 7: Table S6. Genes identified by DIAMOnD from the module inference tool MODIfieR
Genes (324): ACOT7 ACVR1 ADAM19 ADAR ADGRE5 ADTRP AFF1 ALAD APOL1 APOL6 AREG ARHGAP22 ARHGEF12 ARID5B B2M BCL2A1 BCL2L1 BCL2L14 BCL3 BCL6 BCL9 BDNF BHLHE40 BNIPL BTK C1QB C4BPB CARS1 CASP4 CASP6 CBL CCL2 CCL5 CCR7 CD19 CD2 CD247 CD274 CD3D CD3E CD3G CD4 CD40 CD44 CD69 CD86 CD8A CD8B CDK6 CDKN2B CEACAM1 CEMIP2 CES4A CIITA CRKL CSF2 CSF2RA CSF2RB CSF3 CTLA4 CXCL10 CXCR4 DACT1 DDIT4 DDX60 DEPDC7 DHX58 DTX3L DUSP5 EDA EGR1 EIF2AK2 EPO EPOR EPSTI1 ETV7 FAM13A FBXO6 FCER1G FCGR1A FKBP11 GAB2 GBP1 GBP4 GBP5 GBP6 GBP7 GIN1 GPR132 GPRASP2 GPRC5B GRAP2 GRB2 GREM2 HERC5 HLA-A HLA-B HLA-C HLA-DPA1 HLA-DPB1 HLA-DQA2 HLA-DQB1 HLA-DRA HLA-DRB1 HLA-DRB5 HLA-E HLA-F HLA-G HMGB1 HRAS ICAM1 ID3 IFI27 IFI30 IFI35 IFI44L IFI6 IFIH1 IFIT3 IFITM1 IFITM2 IFITM3 IFNA1 IFNA10 IFNA13 IFNA14 IFNA16 IFNA17 IFNA2 IFNA4 IFNA6 IFNA7 IFNA8 IFNAR1 IFNAR2 IFNB1 IFNG IFNGR1 IFNGR2 IKBKB IKZF4 IL10RA IL10RB IL12B IL12RB1 IL12RB2 IL15 IL15RA IL17A IL1B IL1R2 IL2 IL23R IL2RA IL2RG IL3 IL3RA IL4 IL4R IL5RA IL6 IL6ST ING4 IP6K2 IRF1 IRF2 IRF3 IRF4 IRF5 IRF6 IRF7 IRF8 IRF9 IRS1 IRS2 ISG20 ITGAM ITK JAK1 JAK2 JAK3 KLRD1 KRAS LCK LCP2 LGALS3BP LYN MAMLD1 MAP2K2 MAP3K1 MAPK1 MAPK8 MB21D2 METTL1 MID1 MMP9 MUC1 MX1 MX2 MYB MYO1G MYOM1 NAT10 NCAM1 NCR3 NEFH NEK9 NFKB1 NFKBIZ NGF NRAS OAS1 OAS2 OAS3 OASL OSM PAG1 PAPLN PARP9 PDCD1 PDCD1LG2 PDE4B PDGFRB PFAS PIM1 PLCG1 PML PRDM1 PRKCQ PRKCZ PSMB9 PSME2 PTGER2 PTGS2 PTPN11 PTPN22 PTPRC RAC1 RBM4B REG4 RELA RGS16 RHOA RIGI RIMBP3 RLN1 RLN2 RNASE6 RNASEL RNF19B RRAGB RSAD2 SAMD4A SAMD9L SAMHD1 SH2D4A SHC1 SLAMF8 SLC35B3 SMIM12 SMTN SOCS1 SOCS2 SOCS3 SP100 SPI1 STAT1 STAT2 STAT3 STAT4 STAT6 STRADB SUV39H1 TAP1 TAP2 TBK1 TLR3 TLR4 TLR7 TNFRSF9 TNFSF8 TP53 TRAFD1 TRIM10 TRIM14 TRIM17 TRIM2 TRIM22 TRIM25 TRIM26 TRIM29 TRIM3 TRIM31 TRIM35 TRIM38 TRIM45 TRIM46 TRIM48 TRIM5 TRIM6 TRIM62 TRIM68 TRIM8 TRO TUBD1 TYROBP UBB UBE2E1 UBE2L6 UPP1 USP18 VAV1 WNT10B XAF1 YES1 ZAP70 ZBP1 ZBTB16 ZFP37 ZKSCAN7 ZNF248 ZNF28 ZNF512 ZSCAN32

Column: 12974_2023_2781_MOESM7_ESM.xlsx-Table_S6-Unnamed_2
Caption: cell type and omic, ranging from 259 to 590 genes per module (Additional file **7**)  Additional file 7: Table S6. Genes identified by DIAMOnD from the module inference tool MODIfieR
Genes (74): BDNF BTK CBL CCL2 CCL5 CCR7 CD19 CD2 CD247 CD274 CD3E CD3G CD4 CD40 CD44 CD69 CD8A CD8B CSF2 CSF2RA CSF2RB CSF3 CTLA4 CXCL10 EPO EPOR GAB2 GRAP2 HLA-DPB1 ICAM1 IL10RA IL10RB IL12RB1 IL15 IL17A IL1B IL23R IL2RA IL2RG IL3 IL3RA IL4R IL5RA IL6ST IRS1 IRS2 ITK JAK1 JAK3 LCK LCP2 MAP2K2 MMP9 NFKB1 NGF OSM PDGFRB PRKCQ PRKCZ PTGS2 PTPRC RAC1 RHOA SPI1 STAT2 STAT3 STAT4 STAT6 TLR4 TLR7 TYROBP VAV1 YES1 ZAP70

Column: 12974_2023_2781_MOESM7_ESM.xlsx-Table_S6-Unnamed_3
Caption: cell type and omic, ranging from 259 to 590 genes per module (Additional file **7**)  Additional file 7: Table S6. Genes identified by DIAMOnD from the module inference tool MODIfieR
Genes (590): ABI1 ABI2 ABI3BP ABL1 ACTA1 ACTN1 ACTN4 ADAMTS3 ADNP ADRA1B AFDN AFF3 AGTR1 AKT3 ANGPT2 ANK3 ANKRD11 ANKRD44 ANKS1B ANTXR2 ANXA13 AP1S3 AP2B1 ARHGAP19 ARHGAP24 ARHGAP26 ARHGAP32 ARHGAP39 ARID5B ARPC5 ARPP21 ARRB2 ASCC1 ASTN2 ASXL2 ATF7IP ATP11A ATP8A2 ATRNL1 AZI2 BAIAP2 BATF BCKDK BCL11A BCL6 BCLAF1 BCR BDH2 BDNF BICD1 BLNK BMP3 BRD10 BRINP3 BRIP1 BTK C8A C8orf34 CACNA2D1 CADM1 CALD1 CAMSAP2 CAPN12 CAPN8 CAV1 CCDC88A CCR5 CD19 CD2 CD247 CD274 CD28 CD34 CD3D CD3E CD3G CD4 CD40 CD44 CD69 CD79A CD79B CD80 CD84 CD86 CD8A CD8B CDC14A CDC16 CDC42BPA CDCA7 CDH10 CDH12 CDK14 CEP192 CEP83 CFAP70 CLDN16 CLSTN2 CNTN3 CNTN4 COBL COL19A1 COL1A1 COL21A1 COL24A1 COL4A1 COL4A3 COLQ CORIN CPEB3 CREB5 CSF1R CSF2 CSF2RA CSF2RB CSF3 CSK CST7 CTLA4 CTNNA1 CTNNA2 CTNND1 CX3CR1 D2HGDH DAGLB DAPP1 DCP1B DDX4 DLG2 DNAAF3 DNAH7 DNAH9 DNM3 DOCK1 DOCK3 DOK1 DOK6 DPP8 DUSP5 DZIP1 EBF1 EED EFNA1 EFNA5 EFNB1 EGF EHF EHHADH ELF2 ELMO1 ELMO2 ENPP3 EPHA2 EPO EPOR ERCC5 ERICH5 ESYT2 EVC EXOC4 EXT1 EYS FAM110B FAT3 FAT4 FBP1 FCER1A FCER1G FCGR1A FCGR2A FCGR2B FCGR3A FCRL3 FCRL6 FGF1 FGF19 FGR FLT1 FLT3 FLT4 FOXK1 FOXN3 FOXO3 FOXP1 FOXP3 FPR1 FRMD5 FSTL4 FUT8 FYN GAB1 GAB2 GFOD1 GIPC2 GPATCH11 GPATCH2 GPC6 GPX6 GRAP2 GRB2 HAPLN1 HCK HDAC9 HDLBP HECW2 HERC1 HFE HIVEP3 HLA-A HLA-B HLA-C HLA-DPA1 HLA-DPB1 HLA-DRA HLA-E HLA-F HMCN1 HMG20A HPCAL1 HSH2D ICAM1 IFI30 IGF1R IGF2 IGLL5 IL13 IL15 IL17A IL18RAP IL21 IL25 IL2RA IL2RB IL3 IL3RA IL4R IL5 IL5RA IL6R IL7 IL9 INPP5D INPPL1 INSR IQGAP2 IRF1 IRF4 IRF8 IRF9 IRS1 IRS2 ITGA1 ITGA10 ITGA11 ITGA2 ITGA4 ITGA8 ITGA9 ITGAD ITGAE ITGAL ITGAX ITGB3 ITGB4 ITGB5 ITGB7 ITGB8 ITK ITPR1 ITPR2 JAK1 JAK2 KCNA3 KCNIP4 KCNMA1 KCNN3 KDR KIAA0930 KIF1A KIF1B KIT KITLG KLHDC10 KLHL1 KLRC2 KLRD1 KLRG1 KLRK1 KREMEN2 KRT40 LCK LCP2 LDB2 LEP LEPR LGR5 LPCAT1 LPP LRRTM2 LUZP2 LYAR LYN LZTS1 MACC1 MACF1 MAML2 MAP2K5 MBNL1 MBP ME3 MECOM MED11 MED15 MEF2C MET METAP1 MFAP5 MGAM MID1 MIPEP MKLN1 MLLT10 MORN1 MOXD1 MS4A2 MYBL1 MYH6 MYO18B MYO3B MYOF MYT1L NAMPT NAT2 NAV1 NCAM1 NCK2 NCKAP1 NCKAP1L NDRG1 NDST4 NFAM1 NFATC1 NFIB NGF NME8 NMUR1 NRG1 NTRK1 NTRK2 NUBP1 NXPH4 OPCML OR1C1 OR2G3 OR2L3 OR51V1 OR52E2 OR5L1 OR6C4 OR6N2 OSBPL6 PACRG PAG1 PAK2 PAPPA2 PARD3 PARD3B PAX5 PBX1 PCDH15 PDCD1 PDCD1LG2 PDE4B PDGFRA PDGFRB PEBP4 PECAM1 PEX14 PEX5L PHIP PICALM PIK3AP1 PIK3CB PIK3CD PIK3CG PIK3R6 PLA2G4E PLAG1 PLCG2 PLEK PLEKHA7 PLXNC1 PMS1 POSTN PPARG PPP1R9A PPP2R2B PPP2R2C PRKACB PRKCQ PRKCZ PRKG2 PRR5L PRUNE2 PTCD2 PTK2 PTK2B PTP4A3 PTPN1 PTPN11 PTPN12 PTPN14 PTPN2 PTPN22 PTPRN2 PTPRZ1 PYROXD1 QTMAN RAB3GAP2 RAC1 RAD50 RAD51B RALGAPA2 RALGPS1 RAPGEF1 RAPGEF6 RARB RASA1 RASGRP4 RBMS2 RBMXL1 RBP1 RBPMS REV3L RGS22 RGS6 RHOA RIMS2 RIOK3 RMDN2 RNF169 RNF19B RORA RPA1 RPL39L RRM2 RSPH4A SAMD8 SAMSN1 SATB1 SCAMP1 SCGN SCIN SCN5A SCRN1 SDC1 SDC3 SELL SEMA3D SEPHS1 SERINC5 SETBP1 SGCD SGIP1 SH3GL2 SH3GL3 SHC2 SLAMF7 SLC13A1 SLC15A4 SLC22A23 SLC2A1 SLC30A6 SLC6A16 SLC7A11 SLC8A1 SLIT3 SMAD1 SMYD1 SNTG2 SNW1 SNX31 SOAT1 SORBS1 SOX5 SPI1 SPOCK1 SPTLC2 SRPK2 ST3GAL5 STAM2 STAT2 STAT3 STAT4 STAT5A STAT5B STAT6 STIL STK38 STON2 STX8 SUGCT SVIL SVOP SYCP2L SYT1 TBC1D22B TBC1D31 TCF4 TEC TECTA TFDP2 TGM3 THSD7A TKTL2 TLN1 TLR4 TMEFF2 TMEM108 TMEM131 TMPRSS15 TMTC2 TNFSF8 TNR TNXB TOX TPD52L1 TRAPPC10 TRIM10 TRIM14 TRIM17 TRIM2 TRIM22 TRIM25 TRIM26 TRIM29 TRIM3 TRIM31 TRIM35 TRIM38 TRIM45 TRIM46 TRIM48 TRIM6 TRIM62 TRIM68 TRIM8 TRNT1 TRPM3 TRPS1 TSHR TTC38 TYK2 TYROBP TYW3 UBB UBE2E2 UNC5C USP28 VAMP3 VAV1 VAV2 VAV3 VCAM1 VCL VMP1 VNN2 VPS13C VPS13D VPS45 WASF1 WASF2 WASF3 WDR89 WEE1 WIPF1 WWOX XRCC5 XRCC6 YES1 ZAP70 ZBTB20 ZBTB38 ZCCHC7 ZEB2 ZFAND3 ZFP64 ZFPM2 ZZEF1

Column: 12974_2023_2781_MOESM7_ESM.xlsx-Table_S6-Unnamed_4
Caption: cell type and omic, ranging from 259 to 590 genes per module (Additional file **7**)  Additional file 7: Table S6. Genes identified by DIAMOnD from the module inference tool MODIfieR
Genes (281): ADAM19 ADAR AIM2 APOL6 APOO ATP1B1 B2M BCAR1 BCL2 BCL2A1 BCL2L14 BCL6 BLNK BTK C4BPB CATSPER3 CCL2 CCL5 CCM2 CD19 CD274 CD28 CD3D CD3E CD3G CD4 CD40 CD40LG CD44 CD69 CD8A CD8B CDK6 CHRNA10 CIART CIITA CREBBP CRKL CSF2 CSF2RA CSF2RB CSF3 CSK CTLA4 CUX2 CXCL10 CXCR2 CYP4F12 DACT1 DDX21 DDX60 DNASE1L2 DUSP5 EFNA3 EPO EPOR EPSTI1 ETF1 ETV7 FCER1G FCGR1A FOXP3 GAB1 GAB2 GALK1 GBP1 GBP4 GBP5 GBP6 GBP7 GLIS3 GLRX2 GPR68 GRAP2 GRB2 GTF2B HERC5 HLA-A HLA-B HLA-C HLA-DPA1 HLA-DPB1 HLA-DQA2 HLA-DQB1 HLA-DRA HLA-DRB1 HLA-DRB5 HLA-E HLA-F HLA-G HMGB1 HSPA9 ICAM1 IFI27 IFI30 IFI35 IFI44 IFI44L IFITM1 IFITM2 IFITM3 IFNA10 IFNA14 IFNA16 IFNA17 IFNA2 IFNA21 IFNA4 IFNA6 IFNA7 IFNA8 IFNAR1 IFNAR2 IFNB1 IFNGR1 IFNGR2 IGF1R IGLL5 IKBKB IKBKG IL12RB1 IL15 IL17A IL18 IL1B IL2 IL2RA IL2RB IL2RG IL3 IL33R IL3RA IL4 IL4R IL5 IL5RA IL6R IL7R IL9 INPP5D IP6K2 IRF1 IRF2 IRF3 IRF4 IRF5 IRF6 IRF7 IRF8 IRF9 IRS1 IRS2 ISG20 ITGAX ITK JAK2 KCNK6 KIT KLRC2 KLRD1 KRAS LAPTM4B LCK LCP2 MAPK3 MAPK8 MAPK9 MAPKAPK3 MB21D2 MET MID1 MISP3 MMP9 MTHFD1L MTHFD2 MUC1 MX2 MYB NAMPT NCAM1 NFKB1 NFKBIZ NGF OAS1 OAS2 OAS3 OASL OPLAH OSM PAG1 PARP9 PAX5 PDCD1 PDCD1LG2 PDCL3 PDE4B PDGFRB PIK3CB PIK3CD PIK3R3 PKN3 PLXNA4 PML PPBP PRKCQ PRKCZ PSME2 PTGDS PTK2 PTK2B PTPN1 PTPN11 PTPN22 PTPN6 PYCR1 RAC1 RELA RHOA RIGI RIMBP3B RINL RNASEL RSAD2 SCUBE3 SEM1 SH2D3C SLC25A25 SLIT1 SOCS1 SOCS2 SOCS3 SOS1 SP100 STAT1 STAT4 STAT6 SYK SYNJ2BP-COX16 TAMALIN TCHP THBS1 TLR2 TLR3 TLR4 TMEM200A TNF TP53 TRAT1 TRIM10 TRIM14 TRIM17 TRIM2 TRIM22 TRIM25 TRIM26 TRIM29 TRIM3 TRIM31 TRIM35 TRIM38 TRIM45 TRIM46 TRIM48 TRIM5 TRIM6 TRIM62 TRIM68 TRIM8 TRPV1 TYK2 TYROBP USP18 USP35 VAV1 VEGFA XAF1 YES1 ZAP70 ZKSCAN3 ZNF28 ZNF74

Column: 12974_2023_2781_MOESM7_ESM.xlsx-Table_S6-Unnamed_5
Caption: cell type and omic, ranging from 259 to 590 genes per module (Additional file **7**)  Additional file 7: Table S6. Genes identified by DIAMOnD from the module inference tool MODIfieR
Genes (118): BCL6 BLNK BTK CD19 CD274 CD28 CD3D CD3E CD3G CD4 CD40 CD44 CD69 CD8A CD8B CSF2 CSF2RA CSF2RB CSF3 CSK CTLA4 DUSP5 EPO EPOR FCER1G FCGR1A FOXP3 GAB1 GAB2 GRAP2 GRB2 HLA-A HLA-B HLA-C HLA-DPA1 HLA-DPB1 HLA-DRA HLA-E HLA-F ICAM1 IFI30 IGF1R IGLL5 IL15 IL17A IL2RA IL2RB IL3 IL3RA IL4R IL5 IL5RA IL6R IL9 INPP5D IRF1 IRF4 IRF8 IRF9 IRS1 IRS2 ITGAX ITK JAK2 KIT KLRC2 KLRD1 LCK LCP2 MET MID1 NAMPT NCAM1 NGF PAG1 PAX5 PDCD1 PDCD1LG2 PDE4B PDGFRB PIK3CB PIK3CD PRKCQ PRKCZ PTK2 PTK2B PTPN1 PTPN11 PTPN22 RAC1 RHOA STAT4 STAT6 TLR4 TRIM10 TRIM14 TRIM17 TRIM2 TRIM22 TRIM25 TRIM26 TRIM29 TRIM3 TRIM31 TRIM35 TRIM38 TRIM45 TRIM46 TRIM48 TRIM6 TRIM62 TRIM68 TRIM8 TYK2 TYROBP VAV1 YES1 ZAP70

Column: 12974_2023_2781_MOESM6_ESM.xlsx-RNA-seq_CD4_MS_2nd-1st-gene
Caption: Additional file 6: Table. S5. Results of differential analysis on RNA-seq data from multiple sclerosispatients
Genes (89): ABCG1 ACOT8 ADGRG6 AR ATP9A B3GNT5 BMAL2 BUB1B C7orf25 CBX2 CCL20 CDC42EP4 CHRNA10 CLEC5A CLSPN COPZ2 CPT1C CTTNBP2NL DDX43 DENND2C DHRS9 DMRTC1B E2F7 ECHDC3 EFCAB5 EMP1 EVC2 FCGR2B FICD GATD3 GBP6 GOLM1 GPR141 GTF2IRD1 HLA-DRB5 HROB HSD17B13 IL1RN IL36A KLRC1 LIMS4 LINC02798 LMCD1 MAGED4B MED12L MISP3 MTCL3 MUC1 NAP1L5 NECTIN2 NLRC4 NRSN2 NT5C3A PC PDK4 PLA2G7 PLS3 POC1B-GALNT4 PPBP PTPRK RHPN2 RND1 RNF112 SAFB2 SEMA3C SEPTIN3 SGO1 SH2D1B SLC6A12 SLCO4C1 SPRED1 STRADB TMEM139 TMEM144 TMEM176B TMEM237 TNFRSF9 TNFSF12-TNFSF13 TRIM9 TUBA8 UBE2C WNK3 WTIP ZC3H12B ZC3H12C ZHX1-C8orf76 ZNF219 ZNF443 ZSWIM5

Column: 12974_2023_2781_MOESM6_ESM.xlsx-RNA-seq_CD4_MS_3rd-2nd-gene
Caption: Additional file 6: Table. S5. Results of differential analysis on RNA-seq data from multiple sclerosispatients
Genes (125): ACOT8 ADGRG6 AMN AR AREG ARK2C ARMH2 B3GLCT B3GNT5 BATF2 BCL2L15 BGLAP BRIP1 BTBD8 C16orf95 C1QB C22orf15 C3 C4BPB CABP4 CCL20 CD1A CD80 CEACAM1 CENPI CIMAP3 CLEC4F CLEC5A CLSPN COX19 CTTNBP2NL DACT1 DENND5B DGAT2 DNM3 DUSP5 EOLA2 ETV7 EVC2 FBXO39 FCGR1A FER FOSB GDF10 GOLM1 GPR141 GPRC5B GPT2 GTF2IRD1 GTF3C2 HSD17B13 IDS IL15RA IL36A IL4I1 IRF1 IRF4 KCNJ2 KIF23 KIT KLHL32 KLRC1 LDAF1 LIMS4 LMCD1 LPAR1 MANEAL MAP4K4 MCM10 MED12L MGAM MIMS2 MISP3 MSC MTCL3 MUC1 MYO16 NFKBID NFKBIZ NHSL3 NLRC4 OSM OTUB2 PDCD1LG2 PLA2G7 POT1 PROCR PRR4 PTPN20 PYCR1 QPRT RAD51 RASSF3 RFFL RHPN2 RUSC2 SAPCD1 SAXO2 SCIMP SDCBP2 SEPTIN3 SERPING1 SGO1 SH2D1B SH2D4A SH3PXD2B SKA1 SLC22A31 SLC24A1 SLC6A12 SMTN SOCS1 SOCS2 SOCS3 SPATC1L SPRED1 SRRM5 ST8SIA6 TCF12 TLR4 TMEM150B TMEM176B TRIM45 TRIM9 ZMYND15

Column: 12974_2023_2781_MOESM6_ESM.xlsx-RNA-seq_CD4_MS_PP-3rd-gene
Caption: Additional file 6: Table. S5. Results of differential analysis on RNA-seq data from multiple sclerosispatients
Genes (525): AAK1 ABCA1 ABCG1 ABHD4 ABLIM1 ACER2 ACVR2B ADAM19 ADAM22 ADAMTS1 ADGRE5 ADTRP AIM2 AIMP2 AJUBA AKAP1 AKTIP ALAD ALDH6A1 ALOX5 ALPK2 AMIGO1 AMOT ANKLE1 ANKRA2 ANKRD22 AP4E1 APAF1 APOBEC3A APOL1 APOL2 AQP9 AREG ARHGAP21 ARHGEF3 ARID5B ARMC9 ARPC5L ARPIN-AP3S2 ATF3 ATF4 ATM ATP1B1 ATP8A2 B3GALT2 B3GLCT BATF2 BCL2 BCL2L1 BCL2L14 BCL2L15 BCL3 BCL9 BEST1 BHLHE40 BMPR2 BOP1 C12orf76 C16orf54 C1QB C2 C3 C3orf18 C3orf52 C4BPB C5AR1 CAB39L CALCRL CAMK4 CAMKK1 CAMSAP2 CARS1 CASP1 CASP4 CATSPERE CBX7 CCDC121 CCDC136 CCDC85C CCDC86 CCDC93 CCND3 CCNG2 CD209 CD69 CDC14B CDK6 CDKN2B CDKN2C CDON CEACAM1 CEMIP2 CENPW CEP68 CEP78 CES4A CFAP44 CHD3 CIMAP1B CISH CITED4 CLDN12 CLK4 CMC2 COL24A1 COL5A3 CRISPLD2 CTDSP2 CTH CTPS1 CXCL2 CXCR4 CYSLTR2 DACT1 DARS1 DCLRE1A DDIT4 DENND2C DEPDC7 DERL3 DESI1 DLG2 DNM1 DNM3 DPH2 DPP4 DTD1 DTX3L DUSP5 DYRK2 EBF4 EDA EDEM1 EEPD1 EGLN3 EIF1 EIF4A1 EIF4EBP1 EIF5A ENPP2 EPSTI1 ERBB3 ERBIN ERI2 ETV7 EXO5 FAM13A FAM161A FAM161B FAM217B FBXL20 FBXO6 FCGR1A FCMR FER FGF9 FGFR2 FKBP11 FLT3LG FOSL2 FOXO4 FYB1 GADD45B GATAD1 GBP1 GCNT4 GDF11 GDPD1 GGCX GIMAP6 GIMAP8 GIPR GNL3 GPATCH4 GPR18 GPRC5B GREM2 GRM2 GSTA4 HACD3 HAPLN3 HCN3 HERPUD1 HHLA2 HLX HNRNPA1 HNRNPAB HP1BP3 HS3ST3B1 ICAM1 ID2 ID3 IDNK IDO1 IFI27 IFI35 IFIT3 IFITM3 IFNGR2 IFT70A IKZF4 IL12RB1 IL15RA IL16 IL1RAP IL2RA IL4R IMMT INMT INTS8 IPCEF1 IPO4 IRF1 IRF4 IRF9 ISG20 ITGA5 ITIH4 ITPR2 JUNB KARS1 KCNJ14 KCNQ3 KIAA0040 KIAA1671 KLF3 KLHL32 KLHL34 KRIT1 LAMA2 LAX1 LCP2 LGALS3BP LILRB1 LONRF3 LRRC37B LZTS1 MAL MAN2A1 MANSC1 MAP10 MAP2K6 MAP3K7CL MAP3K8 MAP4K4 MAPKAPK3 MAPRE3 MARF1 MB21D2 MCEMP1 MCM8 ME3 MEOX1 MERTK METTL1 METTL18 MID1IP1 MIS12 MKRN1 MRPS15 MRTO4 MSR1 MT-ND6 MT2A MTERF2 MTERF4 MTHFD1L MTHFD2 MTSS2 MTURN MUC1 MYADM MYB MYL12A MYO1B MYOF MYOM1 NANS NAV2 NCF1 NCR1 NCR3 NDRG2 NEFH NEK9 NET1 NF1 NFKB1 NFKBIA NFKBIZ NME1 NME2 NOG NOP14 NOP16 NPAT NPHP3 NUAK2 NUDT8 NUGGC OSM OTUD3 PAFAH2 PAICS PAQR8 PARP9 PCED1B PDE4B PDE7A PDIA5 PDZD2 PIM1 PLAUR PLBD1 PLEKHN1 PLPP1 PLS1 PLS3 PLXNA4 PLXNB1 PMP22 PODXL2 POGZ PPARA PPFIA4 PPFIBP1 PPP1R12B PPP1R14B PRDM1 PSMB9 PSME1 PSME2 PSTPIP2 PTGDS PTGER2 PTK2 PTPDC1 PTTG2 PYCR1 RABIF RAN RANBP2 RASGRF2 RASGRP3 RASSF3 RBM20 RBM3 RCL1 RCN1 RESF1 REV3L RFFL RGCC RGS1 RGS16 RIMBP3 RIMOC1 RNASEL RNF157 RNF24 RRS1 RTL10 RTTN RUFY4 S100A8 S100A9 S1PR1 SAMD4A SAP30 SBNO2 SCAND3 SDC3 SEC11C SEC61B SEC61G SECTM1 SEMA4C SEMA6C SERPING1 SERTAD2 SESN1 SFR1 SH2D4A SH3BP2 SH3BP5 SH3PXD2A SIGLEC1 SIGLEC10 SLAMF8 SLC11A1 SLC12A6 SLC16A10 SLC25A53 SLC2A3 SLC35A2 SLC35D1 SLC37A3 SLC44A1 SLC50A1 SLC5A3 SLC7A6 SMAP2 SMPD3 SMTN SNTB1 SOCS1 SOCS2 SOCS3 SORL1 SPON1 SRM STAT1 STPG1 STRADB SULT1B1 SYNJ1 SYTL2 TAFA2 TAP1 TAP2 TARS3 TBC1D1 TCAF2 TCEAL9 TCF12 TCF7 TCP11L1 TCP11L2 TDRKH TGFBR2 TIPE1 TMCC2 TMEM160 TMEM182 TMEM200A TMEM245 TMEM272 TMEM86A TNFRSF18 TNFRSF4 TNFRSF9 TNFSF8 TOPORS TP53BP1 TPM1 TRAFD1 TRAM2 TREML2 TRIM22 TRIM45 TRIM9 TRO TSPAN2 TTC7B TYMP UBALD2 UBE2L6 UBXN2B UFD1 UGCG UPP1 UQCC5 VEZF1 WARS1 WDR35 WDR5 WDR74 WNT10B WWOX XBP1 XPC XXYLT1 YARS1 YTHDC1 ZBP1 ZBTB16 ZBTB18 ZBTB45 ZDHHC11B ZFP36L1 ZFP37 ZFYVE16 ZMAT3 ZMYM3 ZMYND15 ZNF10 ZNF132 ZNF19 ZNF20 ZNF200 ZNF221 ZNF224 ZNF318 ZNF436 ZNF441 ZNF449 ZNF470 ZNF480 ZNF510 ZNF543 ZNF546 ZNF557 ZNF558 ZNF563 ZNF565 ZNF578 ZNF638 ZNF649 ZNF658 ZNF69 ZNF701 ZNF709 ZNF737 ZNF765 ZNF774 ZNF776 ZNF780B ZNF790 ZNF792 ZNF816 ZNF844 ZNF879 ZNF883 ZSCAN12 ZSCAN26

Column: 12974_2023_2781_MOESM6_ESM.xlsx-RNA-seq_CD4_MS_3rd-1st-gene
Caption: Additional file 6: Table. S5. Results of differential analysis on RNA-seq data from multiple sclerosispatients
Genes (211): ABCG1 ABHD5 ACOT9 ACVR1 ADGRD1 ADTRP ALPK1 ALPK2 ANGPTL6 ANKRD22 APOL1 APOL2 APOL3 AREG ARK2C ARMH2 B4GALNT4 BCL2L14 BCL2L15 BCL3 BCL9 BEST4 BHLHE40 BOLA2B C1QB C3 C3orf18 C4BPB C6orf163 CA6 CASP4 CASP7 CATSPERE CBX2 CD109 CDKN2B CEACAM1 CES4A CLEC10A CLEC4C CLEC4D CNBD2 COMMD1 COPZ2 CPNE5 CTRL CXCL2 CXCR4 CYB561 DAB2 DACH1 DACT1 DDIT4 DENND2C DENND5B DEPDC7 DHRS9 DLG3 DMRTC1B DUSP5 EDN1 EIF1 EPB41L4A ETV6 ETV7 F5 FAM13A FAM161B FBXO6 FCGR1A FCGR2B FEZ1 FHIT FKBP11 FOXJ2 FXYD6 GBP1 GBP2 GBP4 GBP5 GBP6 GEMIN8 GPRC5B GREM2 GSTK1 HAPLN3 HBEGF HDAC8 ID3 IKZF4 IL15 IL15RA IL1R2 IRF1 IRF4 KLHL13 KRT2 LDAF1 LGALS3BP LILRA4 LINC02798 MAMLD1 MAP4K4 MB21D2 MCEMP1 ME3 METTL1 MKRN3 MSR1 MSRB2 MTX2 MUC1 MYB MYOM1 N4BP3 NAP1L5 NCR3 NEFH NEK9 NFKBIZ NIT2 NLRP7 OSM OTUB2 OVCA2 OVGP1 PARP9 PC PCED1B PDE4B PIM1 PIM2 PLA2G4B PLEKHM3 PLEKHN1 PLPP1 POC1B-GALNT4 PPBP PPIH PRDM1 PSME2 PTGER2 PTPRK PTTG2 RAB19 RBM3 RBMS3 RDH16 REPS2 RFFL RGS1 RGS16 RIMBP3 RMDN3 ROM1 RYR1 SAMD4A SAPCD1 SCNN1A SEPTIN4 SH2D4A SH3BP4 SHB SLAMF8 SLC4A4 SLC50A1 SMARCA1 SMKR1 SMTN SOCS1 SOCS2 SOCS3 SPATS2 SPON1 STARD8 STAT1 STPG1 STRADB STRIP2 SYNGR3 SYP TAP1 TBC1D7 TCP11L1 THBS3 TMEM139 TMEM150B TMEM237 TMEM86A TNFRSF21 TNFRSF9 TNFSF12-TNFSF13 TRAFD1 TREX2 TRIM17 TRIM32 TRIP10 TRO TUBA8 UBE2L6 UBE4B UPP1 USP22 WNK3 WNT10B WTIP XPO7 ZHX1-C8orf76 ZNF311 ZNF462 ZSWIM5

Column: 12974_2023_2781_MOESM6_ESM.xlsx-RNA-seq_CD4_MS_PP-2nd-gene
Caption: Additional file 6: Table. S5. Results of differential analysis on RNA-seq data from multiple sclerosispatients
Genes (165): ABCG1 ADGRG6 AFAP1L2 AMN ARHGEF7 ARSG ATP9A B3GNT5 BCL2 BCL2L14 BHLHE40 BRME1 C16orf95 C3orf18 C7orf25 CCDC102B CCDC136 CCL20 CD1A CD80 CDKN3 CEACAM19 CENPI CHD3 CLEC5A CLSPN COL6A3 CPT1C CTH CTTNBP2NL CXCR4 DACT1 DARS1 DELE1 DENND2C DERL3 DUSP28 DUSP5 EBF4 EFCAB12 EMP1 FBXO39 FBXO6 FCER2 FGF9 FKBP5 FRMD3 FSIP2 FUZ GATM GDF10 GIPR GOLM1 GPR141 GPRC5B HAVCR1 HERC5 HLX HNRNPA1 HSD17B13 HSD17B8 IFITM3 IL36A IRF4 JAG1 KLRC1 KLRC4-KLRK1 KMT5C LIF LIMS4 LMCD1 LPAR1 MAGED4B MAP3K7CL MAPKAPK3 MAPRE3 MARK3 MB21D2 MCM10 MED12L MGAM MISP3 MTCL3 MTERF4 MTFR1L MYB NAPSA NDRG2 NHS NIM1K NLGN2 NOG NPIPA8 NUAK2 OTUB2 PARL PDE4B PDIA6 PDZD7 PIAS3 PIM1 PLA2G7 PLPP1 PLS3 PLXNB1 PMFBP1 PPT2 PRDM1 PRDX6 PROCR PROM2 PTGDS PTGER2 PWWP3A RBM20 RBM3 RBM5 RGS16 RHPN2 RILPL1 RIMBP3C SCN8A SDCBP2 SEMA4C SEMA6C SEPTIN3 SGO1 SH2D1B SH3BP5 SKA1 SLC26A6 SLC7A8 SNURF SOCS1 SOCS2 SPRED1 ST8SIA6 STAT1 STRADB TAS2R5 TCTA TLCD4-RWDD3 TLR4 TMCC2 TMEM144 TMEM176B TMEM200A TMEM272 TNFRSF9 TNFSF8 TOR4A TPM3 TREML2 TRIM9 TTC7B UBE2L6 UGCG UPP1 ZC3H12C ZNF219 ZNF221 ZNF224 ZNF443 ZNF69 ZNF697

Column: 12974_2023_2781_MOESM6_ESM.xlsx-RNA-seq_CD8_MS_2nd-1st-gene
Caption: Additional file 6: Table. S5. Results of differential analysis on RNA-seq data from multiple sclerosispatients
Genes (40): AP3B2 ARK2C BCAT1 CAPN8 CD200 CDC25A CHODL CHRNA5 DACT1 DISP3 DMRTC1B DPCD ESCO2 FAXDC2 GINS2 HBEGF ICA1 IFI27 IFIT1 INMT KIF24 LRP11 LRRC63 MACC1 MCM10 MED12L MIA NME1-NME2 PARD6G PCDHGB3 PHKA1 PLEKHN1 PPBP RIMKLA SATB2 SDC3 SNX32 TICRR TTC21A ZC3HAV1L

Column: 12974_2023_2781_MOESM6_ESM.xlsx-RNA-seq_CD8_MS_3rd-2nd-gene
Caption: Additional file 6: Table. S5. Results of differential analysis on RNA-seq data from multiple sclerosispatients
Genes (33): AQP11 CTAGE6 DACT1 DGKK ESAM ESM1 FAT4 FGD6 FGF11 GABRR2 GAS1 HAUS8 HLA-G LRRC7 MAP1A MN1 NPIPA7 OSM PARD6G PDE7B PIK3R2 POT1 RGL1 RSPH3 RUMY1 SEMA4G SOCS1 SPIB TBC1D9 TMEM200A TNFSF12-TNFSF13 TRO VCAM1

Column: 12974_2023_2781_MOESM6_ESM.xlsx-RNA-seq_CD8_MS_PP-3rd-gene
Caption: Additional file 6: Table. S5. Results of differential analysis on RNA-seq data from multiple sclerosispatients
Genes (242): ABAT ABCG1 ADAMTSL4 ADAP2 ADGRA2 ADRB2 ADTRP AIM2 ALOX5 ANPEP AP3B2 APOBEC3A APOM ARHGAP21 ARK2C ARMH2 ATP1B1 BASP1 BATF3 BCL2 BCL2L14 BNC2 C4BPB C5AR1 CACNB4 CADM1 CBX8 CCNJL CD14 CD1C CD300E CD33 CD36 CD68 CDC14B CDK6 CEACAM1 CHD5 CHST15 CIMAP1B CISH CITED4 CLCF1 CLEC4E CLEC7A CLIC4 CLIC6 CPVL CREB5 CSF1R CSF2RA CSF2RB CSF3R CSTA CUX2 CYBB CYP1B1 DACT1 DAPK2 DDIT4 DGCR6 DMRTC1B DNAJC27 DOK3 DTX1 EDA EPSTI1 ERCC6 ESM1 ETV7 EXTL2 FAT4 FBP1 FCER1G FCN1 FGD2 FGD6 FGF11 FLT3LG FSTL1 GAB1 GABRR2 GAS1 GBP1 GFPT2 GLB1L2 GLCCI1 GNAL GPA33 GPAM GPR153 HAPLN3 HCK HEATR5A HGD HK3 HLA-G HSPA6 IFI27 IFI44 IFI44L IFITM1 IFNGR2 IGFBP7 IL13RA1 IL1RN IL33R IL4R IL5RA IPO4 IRAK3 IRF9 KCNE3 KCNQ3 KIF3C KLF4 KYNU LGALS3BP LHFPL2 LILRA2 LILRB2 LILRB3 LILRB4 LRRC25 LRRK2 LST1 LTBR LYZ MAFB MAL MAPKAPK3 MARCHF1 MARCKS MB21D2 MEF2C MEFV MGAM MGLL MNDA MPEG1 MS4A7 MTHFD1L MTMR1 MUC1 MYADM MYB MYO1B MYOF NCF1 NCR3 NEK10 NEXN NFAM1 NFKBIZ NHLH1 NUDT8 OSCAR OSM PADI4 PARP9 PCED1B PDE7B PDIA5 PIK3R2 PLBD1 PLCD4 PLXNB2 PNMA1 PPBP PPP1R14B PRRT3 PSEN2 PSMC3IP PSME2 PYCR1 PYGL QPCT RAB20 RDH10 RIN1 RSPH3 RUFY4 S100A12 S100A8 S100A9 S1PR1 SAMD4A SATB2 SCIMP SECTM1 SERPINA1 SH3PXD2B SIGLEC10 SIRPA SLC11A1 SLC16A11 SLC24A4 SLC35G2 SLC43A2 SLC49A3 SLC7A7 SMAD7 SMAGP SNX16 SOCS1 SOCS2 SOCS3 SPI1 STAB1 STAT1 SULF2 SYNJ2BP-COX16 TBC1D8 TFEC THBS1 TLR4 TLR8 TMEM178B TMEM200A TMEM225B TMEM44 TMIE TMSB10 TNFAIP2 TNFSF12-TNFSF13 TNFSF8 TOX2 TREML2 TREX2 TYMP UAP1L1 USP43 VCAN VEGFA VSIG4 WDR35 ZDHHC14 ZFP36L1 ZNF425 ZNF709 ZNRF1 ZSCAN31

Column: 12974_2023_2781_MOESM6_ESM.xlsx-RNA-seq_CD8_MS_3rd-1st-gene
Caption: Additional file 6: Table. S5. Results of differential analysis on RNA-seq data from multiple sclerosispatients
Genes (94): ACOT4 AIM2 ANK1 ANKRD35 ANLN AP3B2 APOBEC3B AQP11 ARK2C ATP1B1 BCL2L14 BSPRY C15orf61 C4BPB CCND1 CD200 CDC25A CDC45 CDCA5 CDK6 CDKN2B CHRNA5 CLEC18B CUX2 DACT1 DDR2 DIAPH3 DISP3 DUSP5 EFCAB11 ETV7 FBXO6 FGD6 FSTL1 GBP1 GBP2 GBP4 HBEGF HSPE1-MOB4 IFI27 IFIT1 IL15RA IL33R IRF1 IRF4 KIF18B KIF1C KIF24 LRRC63 MAGED4B MAP1A MAPKAPK3 MB21D2 MCOLN3 MTHFD1L MYB NEFH NFKBIZ NOG NPIPA7 OSM PARP9 PHEX PIK3R2 PLEKHN1 PPBP PPP1R14B PSME1 PSME2 PYCR1 QPCT RAPH1 RIMKLA RSPH3 SAP30 SLC35G2 SMAGP SOCS1 SOCS2 SOCS3 SPACA6 SPIB STAT1 SYNE2 SYNJ2BP-COX16 THBS1 TMEM119 TMEM178B TMEM200A TNFSF12-TNFSF13 UBE2L6 ZC2HC1A ZNF660 ZNRF1

Column: 12974_2023_2781_MOESM6_ESM.xlsx-RNA-seq_CD8_MS_PP-2nd-gene
Caption: Additional file 6: Table. S5. Results of differential analysis on RNA-seq data from multiple sclerosispatients
Genes (182): ADAMTSL4 ADAP2 ADGRA2 ADGRE2 ADRB2 AHNAK ALDH3B1 AMOT ANPEP APOBEC3A ARHGEF40 ARMH2 ATP2A1 BASP1 BATF3 BNC2 C5AR1 CAB39L CBX7 CCNJL CD14 CD1C CD300E CD33 CD36 CD68 CD86 CDC14B CDKN1A CELSR2 CHST15 CIMAP1B CISH CITED4 CLEC12A CLEC4E CLEC7A CLIC4 CLIC6 CPVL CREB5 CSF1R CSF2RA CSF2RB CSF3R CST3 CSTA CYBB CYP1B1 DAPK1 DDIT4 DEPTOR DGCR6 DGKK DMRTC1B EDA EFCAB5 EPB41L3 F13A1 FBP1 FCER1G FCGR2A FCN1 FSD1 FSIP2 FSTL1 GAB1 GATA6 GLB1L2 GLT1D1 GNAL GNAO1 HCK HK3 HMOX1 HOXB7 HSPA1B HSPA6 IFI30 IFI44 IFTAP IL13RA1 IL1RN IL33R IL5RA IRAK3 KANTR KCNE3 KCNQ3 KDM4A KIF3C KIR2DS4 KLF4 KYNU LHFPL2 LILRA2 LILRA6 LILRB2 LILRB4 LRP11 LRRC25 LRRK2 LTBR LY86 LYZ MAFB MAGI2 MARCHF1 MARCKS MB21D2 MCTP1 MEF2C MEFV MGLL MN1 MNDA MPEG1 MPST MS4A7 MTHFD1L MYADM MYB MYOF NACAD NCF1 NFAM1 NHLH1 NHSL2 NUTM2B OSCAR PARD6G PDIA5 PDPK1 PDZK1 PLBD1 PLEKHA5 PPBP QPCT RAB6B RAD9B REPS2 RGS18 RUSC2 S100A12 S100A8 S100A9 SCIMP SCIN SERPINA1 SH3PXD2B SIGLEC1 SIGLEC10 SIRPA SLC11A1 SLC24A4 SLC49A3 SLC7A7 SMAD7 SPI1 STAB1 STAT1 SULF2 TBC1D8 TFEC THBS1 TLR2 TLR4 TLR8 TMEM178B TMOD4 TNFAIP2 TNFSF13 TPPP TSPAN2 TTYH2 TYMP VCAM1 VCAN VDR VEGFA ZFP36L1 ZNF20

Column: 12974_2023_2781_MOESM5_ESM.xlsx-RNA-seq_CD4_HC_2nd-1st-gene
Caption: (CD4+ n = 13,440 genes; CD8+ n = 13,448 genes) and CpGs (n = 740,**5**)  Additional file 5: Table S4. Results of differential analysis on RNA-seq data from multiple sclerosispatients
Genes (312): A1BG ABCC10 ACACB ACAD10 ACP5 ADGRE5 AHNAK AKAP13 AKIRIN1 ALG8 ANKHD1-EIF4EBP3 ANKRD36C ANKRD40 ANKRD52 ANO8 AP5B1 ARHGAP10 ARHGAP35 ARHGEF11 ARHGEF5 ARMC10 ARMC2 ARPC4-TTLL3 ARSG ATG2A ATG9A ATOX1 ATP5MF-PTCD1 ATP9B ATXN1L B3GALNT2 BAZ2A BCLAF1P2 BIVM-ERCC5 BLTP2 BSDC1 C1orf54 C9orf40 CABIN1 CAMTA2 CASTOR2 CCDC134 CCDC30 CCDC57 CCDC78 CCDC88C CCND1 CD84 CDC37L1 CDH23 CELSR2 CEP164 CETN3 CHD8 CIAO1 CISD1 CISD2 CIT CLCN6 CLPB CLSTN3 CMYA5 CNIH1 CNNM3 CNOT11 CNOT9 CRY2 CTDSPL CUL9 CYTH1 DACT1 DDR2 DENR DEPDC5 DGKD DGLUCY DHX34 DHX38 DIDO1 DIS3L2 DLEC1 DLL1 DMWD DNAH1 DNMT1 DYNC1H1 EBAG9 EDC4 EEF1AKMT2 EIF1AX EP300 ERV3-1 FAM131A FAM228B FBXO6 FLACC1 FMC1-LUC7L2 FPGS FXYD7 GALT GBF1 GNL3L GNPNAT1 GOLGA8Q GOLGA8R GON4L GPD1 GPR174 GPR75 GSKIP GSTK1 GSTZ1 GTF2A2 GTF2H5 GTPBP2 GVQW3 HEBP2 HECTD4 HERC1 HEXIM1 HMBOX1 HNRNPA1L3 HNRNPUL2 HPRT1 HTT IFI27L1 IL18BP INIP INPP5D IRF1 ITGA4 JRK KATNIP KCNA2 KCNA3 KDM5C KHDRBS1 KIF13B KLHL11 KMT2D KRABD2 LRCH4 LRR1 LTB4R2 LYPLAL1 MACF1 MADD MAP3K3 MAPK8IP3 MAPKBP1 MED13L METTL22 MIMS1 MINK1 MINPP1 MNMIP1 MOB3B MORF4L2 MROH1 MRPL1 MRPS30 MTMR2 MTMR3 MYO9B NCR3LG1 NDC1 NDUFC2 NISCH NKX3-1 NLRC5 NOG NSD2 NTNG2 NUMA1 NUP37 OTUD7A OXCT1 P2RX7 PACS1 PAM16 PARP9 PDE4B PDPK1 PDXDC1 PGRMC2 PHLDA1 PI4KA PLCG1 PLCXD2 PMFBP1 PNKP POC1B-GALNT4 POLN POLR2A POMK PPME1 PRMT7 PRPF8 PRPS2 PSME2 PTGES2 PTGES3 PTPN23 RAB19 RASA3 RBM15 REXO5 RIMBP3C RNF14 RNF213 RPIA RPP14 RRBP1 RRP15 RRP1B RRS1 RTEL1 RUBCN SAAL1 SBNO2 SEH1L SERBP1 SFI1 SH3BP2 SHQ1 SIK3 SLC12A4 SLC16A1 SLC25A45 SLC27A3 SLC6A6 SLFN12L SMARCC2 SMIM13 SMTN SNRNP200 SPATA25 SPEN SPICE1 SPMIP1 SPTAN1 SRCAP SRRM2 SRSF3 STARD9 STIMATE STK17A STK36 STRC SUGP2 SULT1A2 SUPT6H SYNE2 SYPL1 SZT2 TAF15 TAF9B TAP2 TBC1D2B TBC1D3B TBPL1 TCF20 TCF25 TCP11L1 TEKTIP1 TGDS THAP9 THTPA TIPRL TLNRD1 TM9SF1 TMEM178B TMEM63A TOMM22 TOMM70 TRANK1 TRAPPC10 TRPC4AP TRRAP TSEN15 TTLL3 TUBGCP6 TXLNG TXNL1 TXNL4B UBA2 UBR4 UFD1 USP32 VPS13D WDR43 WDR89 XPNPEP2 XTBD1 ZBED6 ZFYVE26 ZHX1-C8orf76 ZMPSTE24 ZNF169 ZNF208 ZNF417 ZNF445 ZNF483 ZNF573 ZNF618 ZNF66 ZNF805 ZNFX1 ZNHIT6 ZSCAN20 ZXDA ZZEF1
